Paper: PMC12621718
Source: Rummagene, which extracts columns of genes from supplementary tables. Genes are given as human symbols even where the study used another organism, and not in the table's order.

Column: media-1.pdf-2-CD79A
Genes (16): MS4A1 RGMA PNOC RUNX1T1 ITGBL1 CCDC8 SVEP1 TMSB15A IGF1 ADAM28 TFAP2B LAMP5 TCEAL5 FCRL5 VPREB3 S100A7

Column: media-1.pdf-4-TMC5
Genes (47): CD79B MSX2 CCDC80 PCOLCE MXRA8 SPON2 FBLN1 S100A1 EFNA3 AARD DPYSL3 C1S GOLT1A SSC5D MS4A1 FIBIN GPR160 ANGPTL2 FSIP1 SCGB2A2 CALD1 PDGFRL MGST1 GRP FSTL1 NID1 EFEMP1 SPIB TNFAIP6 VCAN TOM1L1 NUPR2 S100A7 SOX11 ATP2C2 FBLN2 ALDH3B2 CXCL12 MFAP5 CD79A CLEC11A ELN SRPX2 CCN2 TTC39A TNFRSF13C NID2

Column: media-1.pdf-5-CD19
Genes (29): TMSB15A BOC DCLK1 FCRL5 FBLN5 COL6A6 HOXB13 MMP16 CACNA1G PNOC PLA2G10 SDR16C5 PAPLN RSPO1 VPREB3 GAPT DKK1 MSLN CLMP TMEM40 ABCA9 SLIT2 ABCA8 MEDAG TCEAL5 LSAMP CCDC8 MEIS2 BMPR1B

Column: media-1.pdf-7-KIF26B
Genes (45): LRP1 HOXC11 IGFBP7 COL6A3 MMP2 PRR15 RAB17 LOXL1 F12 EVPL C1orf116 AP1M2 CDH11 VCAN CTXN1 MRC2 IGFBP4 EPCAM CCN2 TFF3 COL8A1 KLHDC9 TFF1 COL8A2 LUM DIO1 FBN1 CCNP TMC5 S100A1 ISLR MFAP2 MLPH THBS2 TOX3 ABCC11 SERPING1 P3H3 SFRP2 CALD1 TFAP2A BGN HTRA3 SCD SCGB1D2

Column: media-1.pdf-8-GPR160
Genes (47): TTC6 RCN3 DACT1 ANGPTL2 TOM1L1 SRPX2 LTBP2 EMILIN1 GPC3 C3 DNAJC22 CD79A C1QTNF3 COL16A1 PRRX1 REEP6 MS4A1 APOD PSCA C1S EFEMP1 MMP13 CKMT1A ASPN NID2 P4HA3 CA12 GRP TTC36 HGD CLEC11A TNFAIP6 TMEM125 ADAMTS2 CNTNAP2 AKR7A3 TIMP1 FBLN2 MUC5B EFEMP2 PDGFRL SPON2 FSTL1 CILP DPYSL3 MGST1 NID1

Column: media-1.pdf-9-PODNL1
Genes (44): HVCN1 VPREB3 ZMYND10 ADAM33 S100A7 SRPX DHRS2 NOX4 CCDC160 BANK1 GXYLT2 PDPN FCRL2 CCN5 MFAP4 WNT7B ANK2 CXCR5 DPT GLT8D2 CD79B FCRLA RHBDL1 STRA6 ALDH1A1 SPIB CRISPLD2 SPTSSB ADAM28 LY6D LAMA2 SCG5 CD19 IGFBP6 PODN ECM2 LPAR1 COL14A1 FBLN5 FCRL5 MSX2 IGF1 TNFRSF13C TINCR

Column: media-1.pdf-10-FCRL1
Genes (43): LSAMP KHDRBS2 CAPN6 ABCB4 GAPT PLA2G10 CSMD2 NR2F1 ADH1C LRRC17 CLGN CNTN4 ABCA10 PLEKHH2 SLIT2 BMPR1B TBX18 TNFRSF13B SCG2 PLAAT1 PAPLN KLK1 CLCA2 XIRP1 ZNF750 ABCA6 CCL11 KLHL14 CCDC8 OSR1 VGLL3 NIBAN3 MUCL1 STAP1 RUNX1T1 ABCA9 LPAR4 FST ENPP6 PNOC HAS2 ABCA8 RGMA

Column: media-1.pdf-11-MEIS2
Genes (13): DKK1 NCCRP1 MSLN MMP16 TCEAL7 TFAP2B FABP7 MAB21L1 XPNPEP2 LEMD1 PLA2G5 TCEAL5 IGDCC4
